Source: Rummagene, which extracts columns of genes from supplementary tables. Genes are given as human symbols even where the study used another organism, and not in the table's order.

Genes (11): AREG CHST2 EREG HR LAMB3 MET PTPN6 SCARF1 STAT4 TRAF1 TYK2
Column: medi-103-e36932.nxml-Table_3-Gene

Genes (340): ABCA1 ABI1 ACVR1B ACVR2A ACVRL1 ADAR ADGRE1 ADM ADORA2B ADRM1 AHR APLNR AQP9 ATP2A2 ATP2B1 ATP2C1 AXL B2M BAK1 BATF2 BDKRB1 BEST1 BST2 BTG2 C1S C3AR1 C5AR1 CALCRL CASP1 CASP8 CBL CCL17 CCL2 CCL20 CCL22 CCL24 CCL5 CCL7 CCR1 CCR7 CCRL2 CD14 CD36 CD38 CD40 CD44 CD47 CD48 CD55 CD69 CD70 CD74 CD82 CD9 CDKN1A CHST2 CLEC5A CMKLR1 CMPK2 CMTR1 CNP CNTFR CRLF2 CSF1 CSF2 CSF2RA CSF2RB CSF3 CSF3R CX3CL1 CXCL1 CXCL10 CXCL11 CXCL13 CXCL3 CXCL6 CXCL8 CXCL9 CXCR6 CYBB DCBLD2 DDX60 DHX58 DNTT EBI3 EDN1 EIF2AK2 ELF1 EMP3 EPSTI1 EREG F3 FAS FFAR2 FPR1 FZD5 GABBR1 GBP2 GBP4 GCH1 GMPR GNA15 GNAI3 GP1BA GPC3 GPR132 GPR183 GRB2 HAS2 HAX1 HBEGF HELZ2 HERC6 HIF1A HLA-C HMOX1 HPN HRH1 ICAM1 ICAM4 ICOSLG IFI27 IFI30 IFI35 IFI44 IFI44L IFIH1 IFIT2 IFIT3 IFITM1 IFITM2 IFITM3 IFNAR1 IFNGR1 IFNGR2 IL10 IL10RA IL10RB IL12B IL12RB1 IL13RA1 IL15 IL15RA IL17RA IL17RB IL18 IL18R1 IL18RAP IL1A IL1B IL1R1 IL1R2 IL2RA IL2RB IL2RG IL3RA IL4R IL6 IL6ST IL7 IL7R IL9R INHBA INHBE IRAK2 IRF1 IRF2 IRF7 IRF9 ISG15 ISG20 ITGA4 ITGA5 ITGB3 ITGB8 JUN KCNA3 KCNJ2 KCNMB2 KIF1B KLF6 LAMP3 LAP3 LCK LCP2 LDLR LEPR LGALS3BP LIF LPAR1 LPAR6 LTA LTB LTBR LY6E LYN MAP3K8 MARCO MEFV MEP1A MET MMP14 MOV10 MSR1 MVB12A MX1 MXD1 MYC MYD88 NAMPT NCOA7 NDP NFKB1 NFKBIA NLRP3 NMI NMUR1 NOD2 NPFFR2 NUB1 OAS1 OASL OGFR OLR1 OPRK1 OSM OSMR P2RX4 P2RX7 P2RY2 PARP12 PARP14 PARP9 PCDH7 PDE4B PDGFC PDPN PF4 PIK3R5 PIM1 PLA2G2A PLAUR PLSCR1 PNPT1 PROCR PROK2 PSEN1 PSMA3 PSMB8 PSMB9 PSME1 PSME2 PTAFR PTGER2 PTGER4 PTGIR PTPN1 PTPN11 PTPN2 PTPRE PVR RAF1 RASGRP1 REG1A RELA RGS1 RGS16 RHOG RIPK2 RNF144B RNF31 ROS1 RSAD2 RTP4 SAMD9 SAMD9L SCARF1 SCN1B SELE SELENOS SELL SEMA4D SERPINE1 SGMS2 SLAMF1 SLC11A2 SLC1A2 SLC25A28 SLC28A2 SLC31A1 SLC31A2 SLC4A4 SLC7A1 SLC7A2 SOCS1 SOCS3 SP110 SPHK1 SRI STAB1 STAM2 STAT1 STAT2 STAT3 TACR1 TACR3 TAP1 TAPBP TDRD7 TENT5A TGFB1 TIMP1 TLR1 TLR2 TLR3 TMEM140 TNF TNFAIP6 TNFRSF12A TNFRSF1A TNFRSF1B TNFRSF21 TNFRSF9 TNFSF10 TNFSF15 TNFSF9 TPBG TRAFD1 TRIM14 TRIM21 TRIM25 TRIM26 TRIM5 TXNIP TYK2 UBA7 UBE2L6 USP18 VIP WARS1
Column: medi-103-e36932-s001.docx-0-A2M

Paper: PMC10869063
